Source: Rummagene, which extracts columns of genes from supplementary tables. Genes are given as human symbols even where the study used another organism, and not in the table's order.

Genes (11): ACAN, MMP13, SOX9, GAPDH, SOD2, MMP1, BCL2, CASP3, MMP3, APAF1, SOD1
Column: 10856_2021_Article_6565.nxml--Gene
Caption: Total RNA was isolated from chondrocytes after **1**  The sequence of primers used for RT-qPCRGAPDHReverseSOX9ACANCOL IICOL IMMP1MMP3MMP13APAF1Bcl-2CASP3Nrf2SOD1SOD2

Paper: PMC8354921
